Paper: PMC11293872
Source: Rummagene, which extracts columns of genes from supplementary tables. Genes are given as human symbols even where the study used another organism, and not in the table's order.

Column: hoae042_supplementary_data.docx-0-Gene_symbol
Genes (12): CGA FOXO1 HSD17B13 IGFBP1 LMF1 MAOA MAOB PEMT PLAAT3 PRL ST3GAL5 THEM4
